Paper: PMC8200072
Gene lists read by software from the paper's tables and supplementary files (Rummagene). Names were converted to human gene symbols, whatever the organism studied; row order is not kept.

Column: jcm-10-02488.nxml--Cytokine
Caption: 12 studies were included in our meta-analysis (see **Table 1**)  Meta-analysis characteristicsIL-1βIL-2IL-4IL-6IL-10IL-17IFN-γTNF-α
Genes (5): IL17A, IL10, IL6, IL2, IL4
